Paper: PMC7468137
Gene lists read by software from the paper's tables and supplementary files (Rummagene). Names were converted to human gene symbols, whatever the organism studied; row order is not kept.

Column: 41598_2020_Article_71502.nxml--No
Caption: Description of the UCI machine learning repository datasetsD1D2D3D4D5D6D7D8D9D10
Genes (6): ACKR2, CENPX, DIO2, DIO3, MAB21L3, UBA7
